Paper: PMC8239020
Source: Rummagene, which extracts columns of genes from supplementary tables. Genes are given as human symbols even where the study used another organism, and not in the table's order.

Column: 42003_2021_Article_2347.nxml--Site_code
Caption: (EVEV not detected at four sites) to quite high maximum likelihood estimates (MLE = 3.**2**)  Sampling locations, estimated python presence, cotton rat activity, host use, and virus infectionBC1BC2BC3BC4FAK1FAK2FAK3FAK4PAN1PAN2PAN3PAN4
Genes (7): CHMP2A NLRP2 NLRP8 PAN2 PAN3 PTK2 PTK2B
